Gene lists read by software from the paper's tables and supplementary files (Rummagene). Names were converted to human gene symbols, whatever the organism studied; row order is not kept.

Genes (1083): FDPS, MAN1A2, BRD2, RPL17, CITED2, RTF1, FGFR1OP2, SFPQ, G3BP2, APOBEC3G, TMEM43, ACTB, GIMAP6, RBM25, OGT, IKZF3, PNRC1, MT-ND4L, LY75, RAB10, VPS4B, LTB, SRSF5, PSIP1, P2RY8, BCL9L, TUBA1A, RGS3, SRSF8, DDX18, TCF25, DDX17, EZR, SYNE2, RAB4B, KLF3, AP3B1, RAB11A, SMNDC1, MICU2, PCBP1, LAMTOR3, PARVG, BTN3A2, SIRT7, FUBP1, YWHAH, DENND2D, GOLPH3, CCL4, CSNK1A1, PSMA3, RTN4, PUM2, USP15, PIK3AP1, DENR, UFM1, FNBP4, GLTP, HADHA, BIRC6, ACAP1, USP3, RABGAP1L, NUMA1, PARP10, CCAR1, ITPA, CCT4, ARF4, DCAF7, FTH1, TTC16, MCM3AP, GTF2E2, HSP90AB1, VMP1, RAP1A, RORA, HPS3, IFI16, SLC2A3, CYLD, PPP4R3B, HLA-C, PIM1, DNMT1, PDCD4, CD48, CEP350, WSB1, ITGAM, CAPZA2, UBAC2, MDH1, SYNCRIP, NFATC2, TMEM87A, SLAMF7, SLC15A4, CAP1, ERGIC2, MAT2A, INPP4A, HM13, TSN, RANBP1, EPRS1, RPL27A, GOPC, PRP4K, VMA22, EML4, NUDT5, CAST, TANK, ZCCHC7, PRRC2C, VEZF1, TIAL1, RSF1, RRBP1, KRI1, ATRX, LUC7L2, ADAR, HSP90B1, DNAJC1, ATP1A1, SSH2, CCL3, TPST2, VCL, SDHA, PRDX2, MTSS1, FLI1, SENP6, ACIN1, CORO1A, RPL41, DCK, TMX1, KIF21A, GSTO1, FAM13B, RNF5, SETD2, UBA3, TSNAX, PRKAR2A, C1orf162, CDK12, FOXN2, BRD10, CHST12, DYNC1H1, UBE3A, PRDX3, HELZ, UNC50, MAPRE2, SMU1, MT-ND5, FNDC3B, SFT2D1, CPNE1, ZRANB2, YWHAE, TAX1BP1, RPS10, GIMAP7, ODF2L, MVD, ANP32A, ACTR3, CELF1, UBR2, RICTOR, IL27RA, ATF7IP, MCTP2, ITSN2, BSDC1, ARMC8, ELOVL1, PLEK, AHSA1, SLC52A2, ANP32E, PPDPF, DNPEP, ARPC5, KMT2E, TAF7, ISY1, RSBN1, ASCL2, HERPUD1, XRN2, POLR2B, ZNF493, AKAP9, RAP2B, TERF1, APOL6, CHD3, CD53, MIER1, TAP2, NLRC5, HDDC2, PRMT2, DNAJA2, NFATC2IP, GPBP1, OCIAD1, NIP7, CDC40, SH3BP5, RCN2, TMEM123, VASP, RB1CC1, ITFG2, RRP1B, UBLCP1, RPL14, RAB1B, LCP1, PBDC1, PWP1, CTSS, TTC17, IRF2, MYBL1, SRRM2, SRPRA, SNX1, PDCD10, SEC61G, USP33, UBTF, GADD45B, AHNAK, ARAP2, RBM39, ATF1, SPN, STK4, RPL29, NCOA7, YME1L1, MACF1, RCBTB2, BRD4, RNF13, ERP44, NDUFB1, PRPF6, PTPN7, DPYD, RNF213, COL6A2, PPP2R2A, TRAF3IP3, HMGB1, UPF2, RBBP4, SSB, KMT2A, UBQLN1, DIP2A, PSENEN, PHF14, PTGDR, ZFP36, CKLF, ATP11B, DDX23, UBE2E3, SAFB2, AASDHPPT, DEF6, TMOD3, CYBA, SCAF11, MPHOSPH8, U2AF2, NUCLEOLIN, COPB1, ACTN4, LYSMD2, STK17A, LIX1L, USP8, HSPA9, CHMP1A, AFTPH, GNAI3, ARHGEF2, TAF1D, FYRD1, RPL38, CCNL1, NAP1L1, NLRC3, REST, SRSF4, SHOC2, RFC1, UPF3B, SEC61A1, KIR2DL3, RBM22, GLIPR1, RNF216, NUDT16L1, TMF1, MTPN, DDX46, BZW1, SPOCK2, SMARCC1, CCT6A, S100A8, COMMD2, CD164, OSTM1, EIF2AK2, B4GALT1, ZNF24, SMC3, PAK2, IMMT, MYLIP, NKTR, CYFIP2, SLTM, SLC38A1, MRFAP1, ARID1A, ARF6, NUCKS1, APPL1, ILF3, DIAPH1, SMARCA5, ARHGEF3, SRSF11, TIMP1, LYZ, PPP6C, PPP3CC, CTSC, S100A9, EAPP, C1GALT1, PHC3, ZFAND5, GLG1, WDR33, USP4, MOB4, CCDC91, TMEM219, DDX6, TGOLN2, GLUD1, PTPRE, HLA-B, WAPL, TMEM109, DDX24, PRKDC, HLA-A, RBM6, EPC1, APBB1IP, LY6E, SUPT20H, SEC63, CLINT1, SEC31A, CD96, LIPA, EEF1D, NGDN, CLTC, THUMPD1, PDCD6IP, CST3, PCF11, RPL11, SNRPB2, SLC38A2, PGK1, GDI1, RAP1B, CRBN, DDIT4, BBX, OGFR, SYNE1, MLEC, STARD3NL, GPR174, TRIM56, DNAJC7, TNIK, GNPTAB, RPS20, PSMC4, UBXN4, ITGB7, RPL6, ORMDL2, PRPF40A, TMC8, RPS26, STX4, RANBP2, TACC1, DYNLL1, BLCAP, RPLP0, TPR, ZC3HAV1, TXNIP, GRAP2, RCSD1, WDR82, LNPEP, M6PR, GLS, CNPPD1, JMJD1C, FGL2, HNRNPH2, DDX21, ATXN2L, EIF4G1, WDR37, SH2D1B, RAB2A, CDK17, KLRK1, BCAP31, API5, CHD2, GIMAP5, TNRC6B, PFDN6, CREBRF, LAMP1, ERN1, CD300A, PPP2R2B, PTPN1, DPM3, EMB, HNRNPC, ZNF800, ZNF292, MT1X, TTC1, CDK11A, CELF2, PARP1, VCP, CRLF3, KIR3DL1, NAAA, ACAP2, KPNB1, FCRL6, HUWE1, REL, KIR3DL2, TTC14, PLOD1, RPL4, NACA, KAT6B, KLRB1, WNK1, CASP8, HECTD1, RNF149, NSA2, ARHGAP30, CD52, KIF5B, PLAC8, OASL, PTP4A2, UVRAG, SPON2, DOCK10, KXD1, CRIP1, PCMTD1, SERPINB1, KRCC1, RPN2, ARGLU1, DDX39B, TOX4, CLEC2D, MYO1F, LBH, NCAM1, TFAM, SMDT1, MYOM2, ADH5, CREBZF, SKP1, ADSS2, DNAJB14, LENG8, KLRF1, GIMAP1, PRRC2B, YY1, PTBP3, CALM2, RPL18A, CYTH4, CFLAR, RNPEPL1, GNLY, CDIPT, BTN3A3, ANXA2, TIPRL, DHX36, RBM4, BAZ2A, PUM1, USP14, UGP2, HSPA5, GIMAP2, RGS19, RECQL, ARID4A, NIPBL, TCEA1, GON4L, SNX14, ARL6IP1, PATL2, TMEM50A, CHD1, YWHAZ, HCST, CHD4, TSPAN14, TRA2A, PRKACB, FNTA, GBP2, PRPF38A, SH3BP2, ANKRD10, RAB29, OFD1, ARRB2, RAP1GAP2, CD63, SAMD9, FCER1G, ETNK1, PYHIN1, CD55, SLA2, PPHLN1, SSR1, DEK, ARHGAP15, FNBP1, LSM8, SAMD3, PTPN6, SYNRG, CSDE1, PLCB2, SLA, IKBKG, ARHGEF1, EPB41, N4BP2L2, NDFIP1, ACTR2, UNC45A, TAF3, INPP5D, PPP2CA, TTC3, LPP, ATP2B4, CD3G, MT-ATP8, CORO1B, LGALS3, ZNF600, BUB3, BDP1, AP1M1, KLRD1, SUPT16H, DENND4C, BAZ1B, DAD1, CMC1, CCDC88C, PPM1K, CCPG1, CXCR4, JAK1, RPL15, NRDC, UPF3A, NDUFA3, LRIF1, XAF1, AIMP1, ZBTB38, CANX, HNRNPH1, SETX, WHAMM, UCP2, ATP6V1E1, BCL11B, PPP1R2, TC2N, PRR5L, GLOD4, SLU7, CD46, RASA3, RRAS2, CD3E, IFI6, KLRC3, HNRNPU, CTCF, HNRNPR, RPLP1, CCDC82, STK26, SNRPE, SLFN5, SNRNP40, NSD1, PPP2R1A, NEMF, PNISR, SNRK, PPP4R2, VPS26A, CNOT8, RAB14, CD3D, PRSS57, NCKAP1L, RPL5, KDM4C, SPATA13, ACTG1, ARHGEF6, SETD5, FXYD5, HLA-DQB1, WAS, HERPUD2, IL2RG, PTGES3, ERICH1, VPS13C, TMBIM6, DUSP1, PFDN2, TMEM50B, TOP1, KAT6A, NAA38, SKAP2, RNF19A, SLC38A10, SRP54, LRBA, RPL36AL, SFT2D2, DNAJC8, PSMB3, LRRFIP1, DUSP2, RPL23, KTN1, ZNF638, LBR, MBNL1, IKZF1, RHEB, RFTN1, EIF5B, MT2A, PTGDS, SMG1, VBP1, RSBN1L, HDAC1, XPO1, AKAP13, ERH, ITGB1, GMCL1, JAK3, PRKAA1, LUC7L3, ARPC1B, PSMA4, CPNE3, HNRNPA2B1, SQSTM1, ERAP2, TAP1, UBL5, VPS35, PPID, ZFAND6, TRAPPC4, SPG7, SMC5, RC3H1, RBBP6, ZEB2, USP47, SPOP, IGFBP7, ROMO1, TMED9, RPL8, ITM2B, TPM3, POLR2L, YARS1, KMT2C, AGTPBP1, TOR1AIP1, MYH9, G3BP1, CDC42, DCAF8, CENPC, DIDO1, ZNF106, IFNAR2, CCNH, PCMT1, ATP6AP2, TAOK3, NASP, COMMD8, S1PR4, RSRP1, NPEPPS, RPS7, MT-ND6, NCR1, CCT5, TLE4, KRAS, FDFT1, MAT2B, TMCO1, PRPF8, PSMD1, SON, STK17B, UBE2Q2, NELFCD, PTPRC, TES, HLA-E, LCK, FUS, PITPNB, KLF6, ZNF207, SUGT1, ARHGAP25, CX3CR1, CD320, TMEM59, ENO1, TNFAIP8, GSAP, YIPF4, PSMD13, CTR9, MAGED2, PCBP2, PPP1CC, IFITM3, SERPINB9, RASGRP1, SEPHS2, LGALS1, PIK3R1, SYTL2, HNRNPF, TXNDC9, MYCBP2, SREK1, OSBPL8, MED4, IL2RB, TNKS2, EMP3, H4C3, SAR1A, PSMC6, MARCHF7, HNRNPUL2, HAVCR2, VHL, ANXA6, PIAS1, TUBB, IRAK4, STAG2, EIF2AK1, RPL19, CD226, CD99, KIF2A, CD74, FERMT3, SH2D1A, KHDRBS1, PTGER4, SELL, RIOK3, CHD9, AAK1, ANXA2R, ROCK1, CXXC5, GIMAP4, FIP1L1, IL32, TAGAP, ATP6AP1, PBRM1, EIF4A1, DOCK8, SMARCC2, TESC, NR3C1, ANKRD44, ELF2, DR1, HNRNPD, EFR3A, AGGF1, KLRC2, USP34, C11orf58, PHF3, PRKX, CREB1, MIDN, PTPN4, CAPZA1, DPY30, LMBRD1, SFSWAP, CHCHD7, TMBIM4, FOXP1, UBN1, ASH1L, PET100, CDC25B, PPP1R12A, GPATCH8, TRANK1, HNRNPAB, SMC1A, GCC2, ZBTB7A, BPTF, ABCF1, ARID1B, CDK13, SECISBP2, UHMK1, CHURC1, MYADM, SH3KBP1, NOP58, ITCH, DAXX, PRPF38B, STOM, RPL7A, ARPC5L, GTF2A2, TMED5, GOLGA4, TGFBR2, GAB3, ANKHD1, PPP1CB, PHIP, YPEL3, RBBP7, ATG12, USP16, SCAMP3, ZC3H13, ARL6IP6, PARP15, ECHDC1, RBM27, BIN1, ADD3, FRYL, SCML4, ZNF148, RAB8B, UTRN, SERINC1, MAP3K8, NIFK, BCLAF1, CD7, ATP6V1D, ALDH9A1, MAP4, SRSF1, PTK2B, CTNNB1, GBP4, HDAC2, ELF1, ATP1B3, CDC73, HERC1, COPB2, PNN, IGFLR1, TPP2, CCT2, PLEKHF1, GGNBP2, GTF3A, AFF4, THOC2, LAPTM4A, LYRM2, LAIR2, ITM2A, BAZ1A, XRCC5, DOCK11, MTF2, EEF1B2, SRRM1, ARFGAP2, PNRC2, OSTF1, HSPD1, SYNC, TMED4, TERF2IP, STING1, EIF3A, SF3B1, RAB22A, TAF15, RPIA, GZMA, UBC, ORMDL3, ISG20, CNN2, CD244, BTN3A1, TPM4, EHMT1, TMEM165, RPS29, SPG11, DNAJC3, P4HB, SDAD1, RPL7L1, MORC3, MTG1, DGKD, ACSL5, SP140, CNDP2, CEP78, SMCHD1, XRCC6, PREB, CAND1, CYRIB, ANXA5, ARL6IP5, RPL12, SP100, RBL2, VPS36, ARID4B, SET, EIF4E, PSMD2, ASAH1, PPP2R5E, ZNFX1, TLN1, SEC62, CLN3, U2SURP, ATM, PRDM2, RAD21, BLTP1, ZYX, PPP2R3C, FAM133B, WIPI2, PTPN22, ITGAL, IQGAP1, XRN1, SMARCA2, SERINC3, ARHGAP10, DDX3X, DDB1, PCM1, STAT3, ARPC4, SRSF2, PRMT1, PHF20L1, FAM107B, STK10, PIH1D1, TVP23B, SMARCE1, LMAN1, SH2D2A, EOMES, ELAVL1, KDM5A, FAM111A, MBD4, LAIR1, ZNF302, TMX4, ARL5A, S1PR1, PURA, HSP90AA1, ATP6V0E1, CD151, ITK, STK38, USO1, HP1BP3, YTHDC1, MCTS1, SCP2
Column: 41514_2024_185_MOESM8_ESM.xlsx-NKT-name

Genes (405): SPG7, RNF213, NIN, OFD1, UQCRFS1, PSMB6, PTPN1, HLA-B, MTDH, RSRP1, BDP1, ZFP36, CD53, PNN, GPBP1, HIGD2A, DDX18, RPL15, VCP, PPP1R2, POLR2L, PYURF, CCL4L2, CD3D, RPS26, BPTF, AHNAK, CELF2, FAM107B, COX8A, HMGN1, MIER1, DUSP2, TUBA1A, VIM, UBL5, MYLIP, PCBP1, RPL7A, RPL23, CHURC1, RBM39, KMT2C, ANKHD1, ARHGAP15, EIF3H, LAIR2, PAG1, TNKS2, MAP3K8, TMEM123, PRMT2, PYHIN1, RBL2, RORA, XRN1, SEC62, CAP1, RPL37, SAP18, RNF149, RPS3, LENG8, DDX24, PNISR, AAK1, GUK1, KLRK1, NDUFA3, SCAF11, RPS29, CNN2, GZMH, IQGAP1, GNLY, N4BP2L2, SF3B4, TNIK, EIF4G1, PSME1, IL27RA, CCL4, MT-ND1, FCGR3A, S100A9, FTL, PRPF38B, PSIP1, CKLF, GOLGA4, UBE3A, EML4, AKAP9, VPS28, U2SURP, LGALS1, ODF2L, RPL27A, RABAC1, RPS20, RAB29, HNRNPR, SETD5, NCOR2, LIMD2, DNAJB1, TAX1BP1, MGAT4A, PHIP, MYCBP2, SRSF1, HLA-DRB5, TMEM165, PHB2, GZMB, MRPL10, TAF1D, SLFN5, IL7R, SRSF11, TRAT1, CD55, KIF2A, RAN, SATB1, DDX21, DUSP1, RPL41, RPS21, LUC7L3, TUBB, RPS17, BZW1, DDX17, ITM2B, ATRX, SON, CHD3, RPS2, JMJD1C, SYNE2, SENP6, GAPDH, FXYD5, RAD21, CD164, SEC61G, PPP1R15A, LCP1, EEF1D, IFITM3, DDIT4, COX4I1, PLAC8, PTPRC, POLR2J3, C9orf78, DEK, TAOK3, SFPQ, MT-ND6, PTPN4, RBM25, USP34, SYNRG, IKZF1, MYH9, WSB1, H4C3, CCAR1, LYZ, TGFBR3, EPC1, RAPGEF6, FUS, AKAP13, UBXN1, CSDE1, HCST, ANKRD44, TPT1, DPYD, RPL12, DENND2D, RALY, PAK2, NDUFB10, SF3A2, BIN1, ASH1L, EIF4A2, CD52, MCL1, TMC8, ARHGAP30, ARAP2, LPCAT1, CD74, GSTK1, KLF6, NSA2, PPP2R5E, KLRG1, SEC61B, KMT2A, ITSN2, MT-ND4L, MT-ND4, SRRM2, GIMAP6, EIF3A, ARHGAP25, YY1, CASP8, CEP350, SH3BP5, LDHA, SYNE1, BCL11B, RPL36AL, KLRD1, FRYL, ZRANB2, KCNA3, TRAF3IP3, MT2A, PCF11, ARPC5, PHF3, BIRC6, RPS10-NUDT3, OSTF1, RPL8, MACF1, SELL, NME2, ELF1, COPB1, TAF15, TERF2IP, RPL19, XBP1, SETX, DIP2A, RAB5C, SSR2, NKTR, KDM5A, RPS27, ZNF638, UBXN4, NFATC2, COX6A1, PLEK, DAD1, NACA, DHX36, CELF1, UCP2, ROCK1, NUCKS1, ITCH, SRRM1, TGOLN2, JUNB, ACTR3, SH2D2A, GIMAP1, MTPN, SAMHD1, ISG20, HNRNPA2B1, BRD2, PNP, LRRFIP1, UTRN, PRPF8, PIM1, LBR, ROMO1, LUC7L2, REL, LNPEP, KLRC1, MT1X, EMD, SRSF5, HSP90AA1, USP15, RPL39, FGFBP2, TSPO, FNBP4, RPL38, CXCR4, RAB14, C16orf54, SACM1L, PCBP2, WASF2, CLEC2B, PRRC2C, ADAR, ARF5, HNRNPH1, ARID4B, STK17A, SRSF2, ADD3, TXNIP, CD48, HERPUD1, RAB10, JAK1, ITM2A, RAC1, LBH, FGFR1OP2, EDF1, SMCHD1, YTHDC1, RPL13A, ATM, CANX, STK38, COX7C, XPO1, HSP90AB1, ACAP2, ABRACL, H1-10, SLTM, PARP1, ARRB2, KPNB1, SMG1, OGT, BAZ1B, IKZF3, TNRC6B, ZBTB16, ITGA4, DIAPH1, PNRC1, PPDPF, PHF14, TTC3, CEBPD, DYNC1H1, OSBPL8, NCOA4, WAS, HELZ, STK4, RPL29, MBNL1, KHDRBS1, MYO1F, RPL14, KRT10, ARGLU1, BIN2, RPL6, S1PR1, PPP2R5C, CDC42, EIF3F, DDX6, IFI16, KTN1, C11orf58, GIMAP7, SIT1, CD96, RPS9, HNRNPU, RPL5, BRWD1, TMA7, SLC38A1, NIPBL, DBI, ACTR2, FTH1, EIF3G, HNRNPDL, ALOX5AP, NSD1, PTGER2, CAPZA1, TMEM258, RPLP0, CHD2, CCNL1, TTC14, KIR3DL2, TC2N, CD3G, FNTA, SF3B1, PTGDS, NR3C1, INPP4A, WNK1, RGS10
Column: 41514_2024_185_MOESM8_ESM.xlsx-Tgd-name

Genes (264): LGALS1, RPN2, UBQLN2, CCNL1, YME1L1, EIF2S3, PPDPF, MPHOSPH8, ARPC5, PSMB9, RPS17, SLFN5, JAK1, BRK1, MT-ND4, NDUFA13, TUBA1B, RCAN3, PRRC2C, MORF4L1, BTG1, ADD3, S100A4, KMT2A, SARAF, SRRM2, TCF7, MTDH, ABLIM1, RBM39, IER2, PTPRCAP, RPL7, FTH1, ARPC1B, SMDT1, NFKBIZ, BIN2, PLP2, HIGD2A, MYL6, TSPO, CD99, ITM2B, HLA-DQB1, FBL, DOCK8, EIF3E, CXCR3, PRPF8, S100A6, LY6E, ATP1A1, HSPB1, RPL13A, CXCR4, UBXN1, RPS2, WDR83OS, PSAP, PRMT2, SUN2, TMSB10, PRPF38B, DDX3X, RAP1B, NKTR, MT2A, H4C3, RTN4, CDC42, PSMB8, HSP90AA1, PTPRC, ACTN1, GIMAP2, CD3G, VIM, COTL1, S100A9, SRSF5, MTPN, MYLIP, ASH1L, TAF15, HSP90AB1, GUK1, HSP90B1, STK17B, ALOX5AP, TTC14, SERINC1, CD74, CCR7, NUCLEOLIN, CRIP1, RPL37, CAMK4, CORO1B, DBI, SON, HSPA8, IPCEF1, PNRC1, ZC3HAV1, CASP1, TXK, BCL11B, PCED1B, PRDX1, LIME1, CELF2, HERPUD1, S100A11, EIF4A2, TAF7, HLA-DPB1, RPL21, RPS26, FLNA, DOK2, STK4, COX8A, CHD2, RPL9, RPL27A, BTG2, IKZF1, LEF1, ATP6AP2, ETS1, ZRANB2, STAT3, MYO1G, HNRNPA3, REL, RPS29, GIMAP4, ARID4B, RASA2, TRAT1, ZNF292, PSIP1, TXN, CD69, UBXN4, ISG20, PFN1, UBE3A, THUMPD1, BAX, TAGAP, RPL41, C19orf53, HDAC1, IL6ST, RNASEK, N4BP2L2, SEC61B, JUNB, GIMAP7, RPS20, S100A8, PCBP2, RPL31, LGALS3, DUSP1, FUS, CCNH, S100A10, IFITM3, MBNL1, CNST, ANXA2, TTC3, PSME2, GLRX, HNRNPA2B1, DDX24, SESN3, UBC, TNRC6B, RPL23, TBCB, NR3C1, RBL2, TMED4, SRSF2, PNISR, LBH, RHOG, RBM25, WSB1, BBLN, MT-ND6, MLLT3, SRRM1, HLA-DPA1, ID3, ATM, PIK3R1, BIN1, MT-ND5, BCLAF1, DDX17, SRSF11, UCP2, RNF7, GSTK1, TMEM123, FOXP3, LYZ, PIM2, LUC7L3, TXNIP, KHDRBS1, NAP1L1, KLF2, SF1, FOXP1, C12orf75, HLA-DRB1, EZR, GIMAP1, IVNS1ABP, RPL38, RAC2, RSRP1, ZFP36L2, TAF1D, KLF6, GBP5, GCC2, SMCHD1, FLT3LG, FNBP4, ZYX, SH3BGRL3, RPL37A, TSC22D3, PRELID1, PPP1R2, GAPDH, CD48, ELF1, SHISA5, SEC11C, IL7R, CLIC1, IL32, AQP3, PSME1, TPR, STX16, RGS10, AAK1, CST7, NUCKS1, NDUFA11, PPP2R5C, HNRNPU, SELL, ACTR2, FNTA
Column: 41514_2024_185_MOESM8_ESM.xlsx-Treg-name

Genes (56): HSP90AA1, CALM2, FTH1, RPS16, NBPF10, RPS9, IL3RA, RPL18, RPL3, PRPF8, COX4I1, KLF6, HLA-C, RPL28, LGALS1, TCF4, HLA-DQA2, PNRC1, RPL29, UBC, RPL23, CCDC186, SMIM3, GTF2I, MLEC, RPS12, PLEK, RPL7A, RPL8, CPNE3, RPLP1, RPL17, BLOC1S1, NBPF14, GLIPR1, DDX17, RPS29, SRSF11, RPS20, RPS3, RPL6, RPL24, UBXN4, RPLP0, HLA-DQB1, RPL18A, CST3, HLA-DPA1, FXYD5, CD68, RPL19, HLA-DQA1, RPL11, RPS13, HLA-DRB5, RPS7
Column: 41514_2024_185_MOESM8_ESM.xlsx-pDC-name

Genes (5): HLA-DQA1, HLA-DQA2, RPS10, MT-ND4L, HLA-DRB1
Column: 41514_2024_185_MOESM9_ESM.xlsx-B_atypical-name

Genes (446): TMEM154, MICU2, CD96, TRAPPC10, ZNF292, LBH, SP100, RPL23A, ITGB2, UQCRH, TNRC6A, SKI, TCF25, UPF2, AKAP9, RPL41, MBP, SMDT1, CWF19L2, HLA-DPB1, ZNF638, RPL28, PARP14, GPR183, CSGALNACT1, HMBOX1, VAV3, EPSTI1, ZNF860, FTL, TOMM7, EPB41L4A, BDP1, TMSB4X, RPLP1, SMIM14, VPS8, DUSP22, H4C3, DYNC1H1, RPS18, DENND1B, GABARAPL2, CCT8, AKT3, CAMK1D, TUBB6, CAMK4, HRK, RPL30, MAP3K2, U2SURP, JMJD1C, RPL11, S100A6, S100A10, CHCHD10, AIM2, CAST, YWHAH, PLAC8, SIMC1, MYO5A, P2RX5, ERAP1, HLA-DQA2, B4GALT1, SOD1, CRIP1, CLIC1, SDHAF3, ETS1, CCDC191, CHPT1, CD44, PRP4K, RPAP3, EEF1B2, PCM1, PITPNC1, JCHAIN, UBA3, JUNB, COMMD6, NBPF14, UCP2, ZBTB18, ERC1, RPS11, UBE3C, EAF2, HDAC9, RPS15A, PLEKHG7, WDFY2, TTC39C, KRT10, SKIC3, CDC16, NIN, H3-3A, ZBTB7A, CMPK1, MYO1E, RSF1, HIPK2, RPL15, BIRC3, SNRPE, VWA8, PTPRC, FOXN2, EMP3, TBC1D9, MT-ND2, ZNHIT6, RPS2, SUMO2, SP140, RPS12, ZRSR2, PYHIN1, SAMD9L, PPM1L, CDK11A, SNRNP200, DDX46, ACIN1, MARCHF1, DGKG, HLA-DRB1, RPL7, VPREB3, PRPF38B, USP15, SNRPD2, ZNF736, CYRIB, NOTCH2, TAGLN2, MYL12A, CD22, HSH2D, RPL8, SLC15A2, SERF2, ANKRD36C, IQSEC1, TRIM44, FNBP1, PLCL2, RPS15, URI1, SMARCA5, TRIO, OSBPL9, RPS5, ERICH1, HLA-DQA1, RPL27A, IKZF1, S100A11, LSP1, ZNF280D, RPL32, SKAP1, YBEY, CD24, CLASRP, ODC1, EIF3E, ARHGAP30, PHB2, ZNF207, RPS23, PUM3, SYK, PHIP, RPL3, S100A4, GPM6A, AHNAK, SMCHD1, SP110, ZDHHC21, EPS15, TFEC, RPL5, CD48, FAU, ATP2B4, ARHGEF1, TXNRD1, UBE2K, AKAP11, ANTXR2, TIFA, FAM107B, SELL, TMEM168, PPDPF, EPHA4, FBXW7, SLAMF6, DIAPH2, AUTS2, FLNA, EHMT1, USP3, APBB1IP, RNF213, RPS16, SREBF2, OSBPL10, EIF2AK2, RPS10, RPL7A, ELMO1, NCOA2, RPL18A, RPL27, ANKRD12, ZFC3H1, TSTD1, RPS24, SFMBT1, BTG1, ARB2A, STEAP1B, EIF3K, COX4I1, XAF1, BCL2A1, CNTRL, CLEC2D, MIS18BP1, UBA52, TTN, VPS13B, MYH9, CMTM7, N4BP2L2, RPS13, RPL35A, PICALM, ANXA4, RPL29, ITGB1, EDF1, RPS7, RBFOX2, PHTF2, SRSF7, RPL9, TRERF1, KLF3, TSPAN3, CBX4, FXYD1, TRAPPC9, PNN, KLF12, LPP, TRANK1, MEGF9, SHOC2, EEA1, RPL13, ATP2B1, AP1S3, DENND4A, TRAF3, MTSS1, RPS4X, VOPP1, RPS3A, HCK, MT-ND4L, SNTB1, RABGAP1L, USP48, EPC2, SRRM2, KPNA4, RAPGEF1, TET2, SMG1, FUS, HLA-DRB5, RPL36AL, ALOX5AP, RPS19, CYRIA, GANC, PTPN1, SIK3, SON, RPL21, HMGN2, LGALS1, DEGS1, CDK14, ANXA2, STAT5B, ESYT2, MTPN, MPHOSPH8, RPL23, TAGAP, WNK1, NEMF, TFRC, CAB39, GALNT10, BCLAF1, ZFP36L1, ANKRD11, PBXIP1, RPS20, UXT, CLEC17A, BCL7A, RANBP2, PTPRJ, FTH1, ETV6, PIBF1, ITPR1, CCDC50, TMPO, CBLB, SCLT1, TPR, CYLD, IFITM1, C12orf57, FBXL17, ATP6V1G1, BCL2, OAZ1, OOEP, TAOK3, SP4, HINT1, ENTPD1, SERINC1, CAPN2, ZEB2, SETBP1, EIF1, RPL18, STAMBPL1, EMB, HERC1, NUFIP2, TSC22D3, RPL10A, CCNI, TULP4, SYNRG, CDC14A, EEF1G, MAD1L1, KYNU, GTF2F2, PLEKHA2, RPL13A, EEIG1, LY86, PTPN22, CYTH1, COL4A3, IRF2, RPSA, HVCN1, RPL12, PPP2R5C, RPS9, SRPK2, COXFA4, KCNQ5, KLF6, ZRANB2, MPP7, REV3L, BACH1, TEX14, SOX5, RPL10, RSRP1, PPP1R14A, PARP12, ITGA4, RASA3, ADGRE5, GRK5, MYO1F, BLTP1, STIM2, SLFN5, PIKFYVE, TRAK1, RPL24, MT-ND6, RPS17, MT-ATP8, SPAG9, KTN1, C2CD5, HLA-B, UQCR10, NPIPB4, IFNAR2, HNRNPDL, RNF38, TNKS, DAPK2, UBE2D2, OST4, MEF2A, MAP3K1, RPL17, UTS2B, DAAM1, RPLP0, POLD4, RPS27A, UNC93B1, WDFY4, SAMD9, MT-CO3, RPL14, KCNQ1, UBR4, SYNE2, BOD1L1, TMEM65, EZR, RPS14, PIAS1, VAV2, LRRC75A, SSPN, ROCK1, CRIP2, NGLY1
Column: 41514_2024_185_MOESM9_ESM.xlsx-B_memory-name

Genes (324): DDX60L, TRIM56, RPS28, EIF4G3, TOMM7, JMJD1C, HDAC9, TCL1A, PPP1R14A, SKAP2, PARP15, RNMT, EEF1G, RPL21, ACTR2, RPLP1, RPL30, RPL13A, USP47, CSNK1A1, TUBB6, IL4R, RBFOX2, PARP14, CD180, EIF5B, EBF1, RNF213, RPL18, GDI2, EPSTI1, NCF1, RPL27, RPLP2, TAPT1, RPL28, EIF2AK2, SRRM2, AKAP17A, PHF3, ZNF644, IQGAP2, SAFB2, MTMR10, DNAJC10, MIEN1, WSB1, RPL35A, IQGAP1, FGR, SAMD9, RFC1, NCK2, COXFA4, MYL12A, PIKFYVE, MZT2B, UPF2, ECHDC1, ZNF860, HINT1, RPL13, SNX22, PET100, HLA-DQA2, RPL36, FCER2, SKAP1, RPL9, HLA-DPA1, ITGA4, JCHAIN, MCTP2, SP140, RALGPS2, PHB2, RPS4X, SRSF11, TIFA, LY86, PTPN6, CNTRL, MEGF9, SEL1L3, SCMH1, FCRLA, PTPRK, SFSWAP, TMPO, CWF19L2, BCLAF1, TTC7A, DDX18, FAU, MIS18BP1, SNX29, RPL17, LBR, STEAP1B, PRCP, PIAS1, SON, RPS11, RPL36AL, HLA-DRB1, RPL27A, BTLA, TRIM73, PFDN5, MTSS1, AKAP9, ARHGAP26, PDE4D, RPS2, LGALS9, PKN2, DMTF1, RPL32, LIMD2, WDFY4, RPS5, HNRNPU, POLR2J3, ETS1, RPL15, N4BP2L2, UQCR11, RPS15A, RASGRP3, UBE2G2, SMDT1, CD83, ZNHIT6, HLA-DPB1, MYLIP, NOTCH2, COL19A1, RPS14, RSF1, MFN1, ARAP2, CD24, HNRNPD, RPL7, OSBPL8, NDUFAF6, FAM107B, PDE7B, ATF7IP, RPS12, RPS9, UQCRB, OSBPL10, ARHGAP24, DEF8, RPS13, PTPRJ, KDM4B, TOP2B, SCFD2, TBC1D1, PCGF5, SPIB, RPS17, GCNT1, RPS7, HLA-DQA1, IFITM1, RPL14, PILRB, DDX17, PLEKHF2, SLTM, TGFBR2, NIPBL, STAG2, CD38, GNB4, ADAM10, ZRANB2, LSM14A, PPP4R2, RPS21, DENND4A, ELOVL5, XAF1, C1orf56, SMG7, EMB, RPL24, JUN, RPS3A, PIP5K1B, ITGB2, UTRN, AP3B1, EIF1, TPR, COX4I1, OST4, HNRNPA2B1, SP100, TRIM22, DHX36, ZFAND3, RPS19, MEF2A, DAAM1, CDK14, HLA-DRB5, ADARB1, ZBED5, MYSM1, RPS27A, UQCRH, AHNAK, RPL3, PARP8, RPL35, RB1, PWWP2A, FCRL2, ZEB2, FBXW11, RPS23, RPL10, ROCK1, NGLY1, P2RX5, MMP17, NACA, PSME1, THOC3, OOEP, GOLGA8A, L3MBTL4, SEC62, CRIP1, MYO1E, KLF2, PNN, MTCH1, B4GALT1, EAF2, CHD4, USP6NL, HNRNPDL, COMMD10, TP53INP1, LBH, RPS18, CDK11A, RPS15, H4C3, RPL29, SF3B1, MS4A1, CBLB, PTPN12, LUC7L3, U2SURP, PTPRC, RPS20, PHIP, SAMD9L, RBBP4, MAD1L1, SCAF11, WASF2, SLFN5, RPL12, BTF3, CDCA7L, CPED1, TMSB4X, IQSEC1, MT-CO3, ANXA4, BIRC3, ATG12, HMBOX1, EEF1B2, UCP2, SRSF10, IFNAR2, HLA-A, LYST, C2CD3, GOLGA4, CCDC191, ACAP2, MZB1, C1GALT1, RPL41, ARGLU1, RAD21, SLC15A2, PRP4K, SENP7, DPYD, MACROD2, RAP1GDS1, NKTR, FTL, RPL18A, RPS10, RPS16, TAP2, UBA52, UNC93B1, COMMD6, LSP1, RPL7A, PITPNC1, OSBPL9, RPL10A, FCRL5, PTPN22, MT-ND6, ATP2B1, MT-ND4L, HECTD1, E2F5, RBM39
Column: 41514_2024_185_MOESM9_ESM.xlsx-B_naive-name

Genes (119): RPS5, RPS13, ITGB1, IL7R, ERN1, TMSB4X, B4GALT1, PITPNC1, RPS27A, ZNF600, MT-ND5, RPS4X, TC2N, RPS7, HLA-DRB1, MT-ND4L, RPL41, EEF1B2, VAV3, RPL29, LSP1, RPS10, FMN1, LAIR2, GPR174, HLA-DQA1, MT-ATP6, RBFOX2, SPOCK2, ARHGAP10, RPS23, RPL10A, CHST12, COG5, CSGALNACT1, SYNE2, HLA-C, VOPP1, PRF1, TAGAP, PAM, APBA2, RPS2, RPL17, UBA52, FGFBP2, RPL21, S100A6, EMP3, MAP3K5, PSME1, RAP1GAP2, VIM, RPSA, MBNL1, RPS9, KLRB1, RPL30, RPS14, TBX21, RPL5, SERPINB6, RPLP2, PLCB1, RPL15, PSMB9, APRT, GZMH, TPM3, SKAP2, HLA-DPB1, RPS3A, CX3CR1, RPS18, CRIP1, IFITM1, MT-CYB, PDE3B, PRR5L, NR3C2, EFHD2, JAZF1, RPL10, ZNF683, IL32, MTSS1, NKG7, EPSTI1, FLNA, RPL9, PTGER4, RNF213, GAS7, RPL32, ANXA6, MT-ND1, STAT3, AHNAK, RPL3, ITGB2, CD74, TPR, TRIM22, RPL18A, LGALS1, RPL13, JUND, RPS12, RPL12, CSTB, FAM169A, FXYD5, HLA-DRA, RPS20, ANK3, ADGRG1, LY6E, AUTS2, SYTL2
Column: 41514_2024_185_MOESM9_ESM.xlsx-CD4_CTL-name

Genes (693): EPS15, RPS9, RAP1B, UXT, FNDC3B, KCNAB2, WDR74, EMB, UQCRB, MZT2B, RGCC, KLRK1, HCST, CNN2, RPL17, AKNA, SNRPD1, RUNX3, GZMH, DGKD, ABHD17A, SUMO2, SKP1, ANXA2, ZFYVE28, PREX1, DDX18, PPIA, RNF19A, RPL11, ANKRD36, ERAP1, CASP8, HINT1, FUS, H4C3, RAPGEF6, YBX1, RPS23, EEF1G, PARP15, EPHA4, UBA52, RPL36, SUN2, CD300A, RPL13, MRPL34, RPS20, HERC1, HIVEP3, RNASEK, TRERF1, SUCLG1, GAB3, TXNRD1, PRP4K, RPS15A, SATB1, LSP1, COMMD6, SUSD3, SOD1, OSTC, VPS28, PTMA, PPP2R2B, CCDC88C, FBXW11, AGPAT4, PRF1, MTSS1, EIF1AX, CCNI, RPLP2, MT-ND3, NME2, AKAP9, TMEM59, CX3CR1, IL6ST, NDFIP1, ITPR1, SUMO1, RPSA, IQGAP1, RPL9, POLR2L, STT3B, AHNAK, SMYD3, SERINC5, KLC1, RNASET2, PPA1, MVB12B, VAMP8, KLF2, TMEM258, APRT, CD58, FOXP1, CDC42, MAPK1, DDX17, SS18L2, SPON2, RPS8, RPL31, CD44, BTN3A1, DPY30, CRIP1, ANP32B, RBM5, RPL23A, GIMAP1, SYNE1, DNAJA1, MAL, TSTD1, UBE2D2, RAP1GAP2, EML4, CHST11, RPL37A, TMSB4X, SF3B6, LSM4, ZFP36L1, ANKRD11, KRT10, RPLP0, OXNAD1, TMEM181, RPL37, PRR5L, LCP2, SLCO3A1, THEMIS, SYTL1, SRSF5, DIP2B, IL10RA, ERCC1, RPL32, RCAN3, RPL35A, SOS1, NR3C1, FCMR, NDUFB4, MYL12B, HMGA1, IGF2R, RPL8, CCT2, TOMM20, NIPBL, EIF4G3, MT-ATP8, PABPC1, SLAMF6, STK10, RPS21, SERBP1, GZMA, ARPC3, OOEP, ARL6IP4, BTG1, USP47, SUB1, RPS26, XYLT1, EIF3G, NAP1L1, EIF2S3, NDUFB3, PPP1R16B, PIP4K2A, RPS28, RPS14, SP100, EIF3L, DCTN3, SLC25A6, CCDC12, S100A6, STAT4, NHSL2, GYPC, NOSIP, GTF3A, SEC61B, PSMB1, SET, DYNLL1, OAZ1, GAS7, NFATC3, ADGRE5, RPS27L, RPL12, TOMM7, RPL14, PFDN5, ATP2B4, HSPA8, UQCRH, BRK1, COX6B1, MRPL51, ATP2B1, RBM3, BLTP1, POLR2G, PYHIN1, PET100, ISG20, H3-3A, JAKMIP2, CLEC2D, MT-ND4, ITGB2, FIS1, ZNF683, ETS1, EHMT1, GSE1, JUN, WIPF1, PRDM1, RABGAP1L, MEGF9, CBX3, LPCAT1, CDK11A, SSR4, TMBIM4, OCIAD2, RNF149, SNRPF, MRPL57, HMGN2, UFC1, CD8A, RALGDS, SLC27A4, SNU13, TCF7, TNFRSF1B, DISC1, DUT, CORO1B, SSB, CMTM6, SYTL2, NDUFB11, CAPN2, B2M, FLNA, LGALS1, PGK1, CD247, RPL36AL, P2RY8, MYO1G, CFLAR, NFATC2, RPL28, PLEC, FGFBP2, S100A4, MYO9B, CD37, RPL29, RPS11, SLC2A3, PSMA2, CHCHD2, LAIR2, SARAF, NPC1, SSBP3, RBMS1, FCRL6, KATNAL1, JUNB, ANKRD36C, CALM1, ATP6V0E1, A2M, PTPN4, CDC26, NIFK, EIF4A2, CIB1, MYH9, TRANK1, INPP5D, GTF3C6, EIF5A, CMPK1, RPS17, RPL23, SSR2, LEPROTL1, MYL12A, SLFN12L, H2AZ1, VDAC3, RPA3, TMEM106B, CD3G, C1orf56, RPL13A, MBNL2, ACTN4, RPL26, GBP5, IKZF1, ANTXR2, TGFB1, COX4I1, RWDD1, CAST, EFHD2, FYN, RPL7, PEBP1, RPS15, MT-CO3, PSTPIP1, NSA2, IER2, RPS10, NDUFB9, RPS5, RPS27A, RPL36A, RSRP1, ARHGEF1, RBM6, TMEM123, KLRB1, KLHL5, PTPN7, ARHGAP26, UQCR11, CD226, PICALM, RGS10, THEM4, LIMS1, RPL7A, RSBN1, COX7A2, SRRM2, MT-CYB, EEF1B2, CMIP, ZEB2, RPS19, MYBL1, LAMTOR5, RPL39, MYC, TRIB2, UPF2, TAPBP, COX6C, IQSEC1, LRRC75A, CHD3, SPG11, PCM1, NEDD8, PARP14, RAN, ARLN, DAD1, LSM6, LSM3, PIK3R5, TXK, SNRPD2, RPL3, RPL27A, CHMP3, PLEKHA5, RPL27, CORO1A, PTPRC, CD48, SLC4A7, DIAPH1, S100A11, SP140, HLA-DPB1, RPS2, YWHAB, ABRACL, MACF1, ERP29, PRKX, LAMTOR4, EEF1A1, SELL, OSBPL3, ATP6V1G1, RPL34, RPS3A, NLRC5, GCC2, N4BP2L2, KLRG1, MBP, SFMBT2, RBFOX2, FOXN3, CD6, PPP1CB, CCL5, YY1, ELF2, RPS29, SNRPE, CAB39, LEF1, SAMD3, IQGAP2, ST13, ZAP70, ST6GAL1, JAZF1, NDUFAB1, TLK1, NDUFS5, GRAP2, IGBP1, CDC42EP3, ARB2A, LCLAT1, PARP4, HSPE1, MT-CO2, PIM2, RPL19, TMEM219, NDUFS6, NPM1, LDHB, PLEK, PCED1B, PSMA5, RASA3, ADCY7, ZCRB1, CCT8, TSHZ2, UBR2, RPS12, SRGN, SPIDR, ITGAM, ERN1, MCTP2, COX14, CHST12, EDF1, RPL24, NOP10, ERH, BTN3A2, IL32, SEC61G, RPS13, EID1, NACA, SLC25A3, FAM53B, ATP2A3, CD3D, KTN1, RPS25, FBXW7, ABR, RPL4, AGAP1, POLE4, RPS16, TLN1, MYO1F, GNLY, WWOX, TMEM156, RPL18, SLC12A6, NKG7, GALNT10, SFMBT1, STRAP, CD27, TMEM14B, KRAS, SERP1, RPL21, C1QBP, TBC1D22A, MT-ND4L, CERS6, MTCH1, CCDC167, CCM2, FLI1, SLC25A5, PAM, RPS6, COX7C, SPCS1, DGKZ, EIF3K, FTL, ERICH1, TCF25, VTI1A, RAC2, TGFBR3, PLAC8, RPS7, RPS27, SKAP2, DIP2A, GOLGA4, IKZF3, RPLP1, MRPS24, RPL6, CNBP, B4GALT5, EIF3E, GPX4, MNAT1, COX7A2L, ATXN1, PLCL1, MIF, GABARAPL2, DCK, AFF3, UBE2N, NCOR2, LCP1, RPL18A, PGLS, IRF1, SNRNP70, ARPC2, MZT2A, ACTG1, NDUFB2, INPP4A, PPP3CA, PRKCA, CD69, DOCK11, MCOLN2, SMDT1, AKT3, RPL22, FTH1, PSMA7, KAT2B, ARL14EP, ITGAL, RPL41, SRP9, DNAJC1, CREM, RUNX1, JTB, CARD11, MT-ND2, MT-ND1, QTMAN, RPL15, PAIP2, PKN2, SYNE2, H3-3B, CAMLG, HNRNPA1, RPL38, B4GALT1, UQCR10, RPS4X, SF3B5, ITM2B, ANXA6, MT-CO1, OST4, COX5B, CST7, ISCU, AKAP13, ITM2A, HSP90AA1, RPL30, LUC7L3, MTFR1, GNAS, SNRPG, EIF3F, PPDPF, GAK, SYTL3, PCBP2, MT-ND6, FAU, SH3BGRL3, PRDX2, HIVEP2, CENPK, RPS24, BTF3, PHB2, RNF213, POMP, DOCK2, RPL35, C12orf75, LAT, ITGB1, EIF2S2, PARP8, PRKCH, RPL10A, MAP4, TAOK3, RPL10, CUTA, EEF1D, RPS18, SPN, ANAPC16, RORA, RAPGEF1, TBCA, TPT1, FRY, GMFG, SSBP1, TOMM5, CD7, GPATCH8, EIF3M, PAG1, EVL, HLA-C, GABARAP, FAM117B, PFN1, CD74, ACIN1, DDT, NUCB2, ANP32A, EIF1, RPS3, LTB, SRSF3, SLF1, C12orf57, COXFA4, CNIH1, RPL5, ADGRG1, LDLRAP1, EIF3I, RHBDF2, ABLIM1, LPP, CCR7, PTPRJ, MT-ATP6, ACAP1, BRD9, ARAP2, CD2, C1orf21, MPHOSPH8, SAP18
Column: 41514_2024_185_MOESM9_ESM.xlsx-CD4_Tcm-name

Paper: PMC11606963 (part 19 of 27)
